Gene lists read by software from the paper's tables and supplementary files (Rummagene). Names were converted to human gene symbols, whatever the organism studied; row order is not kept.

Genes (20): B2M, TMSB4X, PGGHG, DST, DDX17, TCF25, LAMA5, SYT8, ACTG1, GAPDH, ANKRD11, MICALL2, SNRNP70, PLEC, HNRNPA2B1, RNF213, RRBP1, UBC, TMSB10, AHNAK
Column: 41467_2026_76559_MOESM1_ESM.pdf-7-SRRM2

Genes (6): AKAP13, JMJD1C, MBNL1, PTK2, FOXP1, LPP
Column: 41467_2026_76559_MOESM1_ESM.pdf-8-MECOM

Paper: PMC13623844
